Paper: PMC2956129
Gene lists read by software from the paper's tables and supplementary files (Rummagene). Names were converted to human gene symbols, whatever the organism studied; row order is not kept.

Column: v1.xml-Table_1-Gene_2
Genes (17): APEX1, CD53, CSF1R, ELANE, EZH2, HCK, JUND, NEUROG3, NPPB, OMD, PSMA2, PSMA5, PSMA6, SERPINF1, SET, SOD2, SPP1
